Paper: PMC3834539
Gene lists read by software from the paper's tables and supplementary files (Rummagene). Names were converted to human gene symbols, whatever the organism studied; row order is not kept.

Column: v1.xml-Table_1-Nearest_gene
Genes (15): SP140, CPEB1, ACOXL, PRKD2, BAK1, LEF1, BMF, RFX7, MYC, PMAIP1, RPLP1, SCN3B, IRF4, FARP2, BCL2
